Source: Rummagene, which extracts columns of genes from supplementary tables. Genes are given as human symbols even where the study used another organism, and not in the table's order.

Genes (32): AMBRA1, ATG10, ATG12, ATG13, ATG14, ATG16L1, ATG2B, ATG3, ATG4A, ATG4B, ATG4C, ATG5, ATG7, ATG9A, BCL2, BECN1, DRAM1, EPG5, MAP1LC3A, MAP1LC3C, NBR1, PEMT, PINK1, RUBCN, STX17, TSNARE1, ULK1, ULK2, ULK3, UVRAG, WIPI1, WIPI2
Column: fphys-09-01342.nxml--Unnamed_1
Caption: genes associated with proteosome subunits detected in the RNAseq dataset is provided in Table **6**  List of genes obtained from RNAseq dataset (from Bottje et al., 2017a) involved in proteosome formation in breast muscle of Pedigree Male (PedM) broilers exhibiting high (HFE) and low (LFE) feed efficiency phenotypesPSMA1PSMA2PSMA3PSMA4PSMA5PSMA6PSMA7PSMB1PSMB2PSMB3PSMB4PSMB5PSMB6PSMB7PSMC1PSMC2PSMC3PSMC3IPPSMC5PSMC6PSMD1PSMD10PSMD11PSMD12PSMD13PSMD14PSMD2PSMD3PSMD4PSMD5PSMD6PSMD7PSMD9PSME3PSME4PSMF1PSMG1PSMG2PSMG3

Genes (39): PSMA1, PSMA2, PSMA3, PSMA4, PSMA5, PSMA6, PSMA7, PSMB1, PSMB2, PSMB3, PSMB4, PSMB5, PSMB6, PSMB7, PSMC1, PSMC2, PSMC3, PSMC3IP, PSMC5, PSMC6, PSMD1, PSMD10, PSMD11, PSMD12, PSMD13, PSMD14, PSMD2, PSMD3, PSMD4, PSMD5, PSMD6, PSMD7, PSMD9, PSME3, PSME4, PSMF1, PSMG1, PSMG2, PSMG3
Column: fphys-09-01342.nxml--Gene_symbol

Paper: PMC6213487
